Source: Rummagene, which extracts columns of genes from supplementary tables. Genes are given as human symbols even where the study used another organism, and not in the table's order.

Genes (334): CTCF MAP2K2 GTF2I FUBP1 RAF1 LIG4 ERCC1 USP8 FGF23 NFE2L2 RPA1 MITF BRCA2 WT1 AKT2 MEN1 RAC1 RAD51B XRCC6 ERCC2 EPCAM XRCC4 NRAS DDB1 BRAF RAD23B H3-3A PCNA SOX9 SOX2 IDH2 MAP3K4 CCND3 TGFBR2 RBM10 TDG MSH6 NTHL1 FGFR2 DNMT3A NBN EP300 CCNH GEN1 MUS81 APOBEC3B KDM6A DPYD SMARCA2 TSC2 RFC4 SMUG1 FANCA ERCC8 YES1 KRAS MSH4 ATM SUFU CBL ERCC5 CDK6 DDR1 NOTCH3 NEIL1 PLEKHS1 FANCB PMS1 POLD1 SLFN11 TBX3 RECQL CDK1 RELA DDB2 XRCC3 EZH1 FGFR1 RET POLL POLM SQSTM1 KEAP1 NKX3-1 VEGFA SUZ12 CHD1 FOXA1 NTRK1 SDHC RACK1 SMO SMAD2 BCL2 ROS1 MBD4 MPG BARD1 MYCN ARID1A HDAC1 SDHD CHD4 PRKAR1A PIK3R1 EZH2 PARP1 PDCD1LG2 RIT1 FGF19 PDGFB UGT1A1 EGFR ERBB4 AKT3 AMER1 MYOD1 FLT3 MDM4 IGFBP3 PIK3CA CDKN2B POLE CDK7 ERCC3 CDKN1B INPP4B TOP3A AXIN2 RBBP8 PPP2R1A MGMT AURKB MSH3 FANCL SMARCA4 ATRX EMSY PBRM1 FANCG DAXX ACVR1 RPTOR DDR2 CCNE1 EED SETD2 CHEK1 FGFR4 FOXL2 EWSR1 IRF1 XAB2 GNAS MYD88 REV1 JAK2 CTNNB1 CD274 AKT1 DICER1 LIG1 TG PTEN LATS1 GNA11 PRKCB RAD51D MBD3 USP9X PPM1D YAP1 AXL ARAF MET FH PDGFRB CIC POLQ H3-3B CHEK2 RB1 PIK3R2 STAT3 KIT UNG SUMO1 PDGFRA AR ERBB3 MAPK8 BRCA1 FANCD2 FLCN MAPK1 FANCF TP63 XPC BRIP1 RHOA RHEB BAP1 IGF2 ATR EPHA3 MAD2L2 H2AX XRCC1 APEX1 VHL CCND2 ABRAXAS1 AURKA RAD51 EXO1 STAG2 RAD50 CSF1R MAP3K1 RAD51C RAD52 FBXW7 FANCI APEX2 NEIL2 NTRK3 JUN SDHA SRC MLH3 ALK SDHB ESR1 H3C3 ERCC4 MLH1 TOP2A MDM2 NTRK2 DDX3X NOTCH4 MSH5 RFC1 RAD21 GNAQ XRCC2 SMARCB1 BABAM2 BTK TERT JAK3 FANCE SYK ZBTB16 TSC1 SMAD4 BLM PTCH1 MAP2K4 MCL1 AXIN1 NOTCH2 PAK2 PPP2R2A TSHR PMS2 MTOR TGFB1 ASXL1 FEN1 XRCC5 PARP2 CDK12 NF1 SPEN MUTYH ARID1B BORA FAT1 TET2 MED12 STK11 FANCM TP53BP1 ERCC6 PNKP CREBBP APC POLB FGFR3 PRKACA CDKN2A CDKN1A JAK1 KMT2D RINT1 IGF1R NOTCH1 HRAS MSH2 GATA3 PRKD1 NF2 MAP2K1 H3C2 MTAP NRG1 AURKC MYC NEIL3 CDK4 RICTOR PTPN11 ABL1 KDR SPOP PALB2 RAD54L TP53 EIF1AX OGG1 RNF43 CCND1 IDH1 MRE11 KMT2C FANCC KDM5C STAT1 HNF1A CDH1 ERBB2 BCOR LATS2
Column: 13046_2024_3143_MOESM1_ESM.xlsx-Sub_Table_4-Supplementary_Table_4_List_of_genes_selected_for_targeted_DNA_sequencing

Genes (135): REV1 TP53 MAPK1 ROS1 CDH1 XRCC6 JAK2 STK11 PARP2 FANCF DAXX IGF1R XRCC4 GTF2I RBM10 MET APC AURKA ERCC5 KDR BARD1 CBL MSH2 NBN NTRK2 KRAS H3C2 RB1 PDCD1LG2 SMARCA2 MAP2K4 ERCC8 AURKC FGF19 KIT NEIL3 PIK3CA SMAD2 EWSR1 SMAD4 RAD51B BORA MSH3 FGFR4 FGF23 CDKN1B EPCAM APEX1 MLH3 MAP3K1 PRKD1 FANCM EMSY ERBB4 SUFU H3-3B GNAS NEIL2 TBX3 YES1 PRKCB ARID1A FANCA APOBEC3B FGFR1 ERCC1 MAP2K2 DPYD SMARCB1 CHD1 FGFR2 HNF1A DICER1 SLFN11 PIK3R2 PPM1D PPP2R1A SDHD CIC CD274 CHEK2 H3-3A CCND1 MCL1 MBD3 PPP2R2A PARP1 PTEN FLT3 KMT2C KMT2D RIT1 CDK12 MYC FUBP1 INPP4B PLEKHS1 MRE11 POLE MAPK8 EPHA3 NRG1 RBBP8 PTCH1 ZBTB16 CCND2 ERCC6 H3C3 EP300 RAD50 DDX3X POLQ TSHR PMS2 BRCA2 FLCN UGT1A1 GATA3 ERBB2 CDKN2A AXL TET2 CDKN2B AURKB STAT3 POLL ATR FAT1 BRCA1 LIG4 ESR1 ATM ARAF RAD21 BCL2
Column: 13046_2024_3143_MOESM1_ESM.xlsx-Sub_Table_5-Supplementary_Table_5_Mutational_profiles_of_paired_human_breast_cancer_samples

Genes (67): AURKB RAD51B ACVR1 XRCC4 TP53 VEGFA RNF43 TG NF2 KMT2C FOXA1 PBRM1 ATM NF1 CHEK2 BRCA1 FGFR2 SDHD FGFR1 PIK3CA CHD1 BTK STK11 ERBB2 HRAS POLE MET FGF19 EMSY ABRAXAS1 FBXW7 TSHR PARP1 MAP2K2 IGF2 ESR1 CDKN2A MAP3K4 GNAQ PALB2 PTEN FANCA BRCA2 IGF1R KDR MAP2K1 PDCD1LG2 ALK RAD51D ARID1B CDK1 BCL2 MAP2K4 POLQ TSC2 MAPK8 FANCD2 TOP2A APC CDK12 BAP1 PAK2 PPP2R2A EPCAM MTOR CDKN2B PPM1D
Column: 13046_2024_3143_MOESM1_ESM.xlsx-Sub_Table_6-Unnamed_1

Paper: PMC11337831
